Paper: PMC12662325
Source: Rummagene, which extracts columns of genes from supplementary tables. Genes are given as human symbols even where the study used another organism, and not in the table's order.

Column: medi-104-e45971.nxml-Table_7-Exposure; medi-104-e45971.nxml-Table_8-Exposure; medi-104-e45971.nxml-Table_9-Exposure; medi-104-e45971.nxml-Table_10-Exposure
Genes (6): CCL27 TG TNFSF10 IL10 CCL5 IL17A
